Paper: PMC6941958 (part 6 of 6)
Gene lists read by software from the paper's tables and supplementary files (Rummagene). Names were converted to human gene symbols, whatever the organism studied; row order is not kept.

Column: 41467_2019_13803_MOESM6_ESM.xlsx-PRAD-GeneSymbol
Caption: package and a workflow that we developed to process cancer data15,16 (Methods; Supplementary Data **3**)  Supplementary Data 3
Genes (1807): A4GALT, AADAT, ABCB5, ABCC11, ABCC3, ABCC4, ABCG2, ABHD6, ABO, ACACB, ACAN, ACE, ACE2, ACOT11, ACOX2, ACRBP, ACSF2, ACSL6, ACSM1, ACSS3, ACTA2, ACTC1, ACTG2, ACY3, ADAM2, ADAM32, ADAM7, ADAMDEC1, ADAMTS5, ADAMTSL4, ADAT2, ADCY5, ADGRA2, ADGRD1, ADGRF5, ADGRG2, ADGRG6, ADGRL3, ADGRV1, ADH1B, ADM2, ADPRHL1, ADRA1A, ADRA1D, ADRA2A, AFAP1L2, AFF2, AGAP6, AGMAT, AGR3, AGTR1, AHNAK2, AIF1L, AJAP1, AK5, AKAP19, AKR1B1, AKR7A3, ALB, ALDH1A2, ALDH1L2, ALDH3A1, ALOX15, AMACR, AMH, AMOT, AMPH, ANGPT1, ANGPTL1, ANGPTL3, ANGPTL4, ANK2, ANKRD30A, ANKRD34B, ANLN, ANO1, ANO5, ANO6, ANP32E, ANXA13, ANXA2, ANXA6, ANXA8, ANXA8L1, ANXA9, AOC2, AOC3, AOX1, APBA2, APC2, APLN, APOBEC3C, APOBEC3D, APOBEC3F, APOBEC3G, APOC1, APOC2, APOE, APOF, AQP2, AQP3, AQP5, AQP9, ARC, AREG, ARFGEF3, ARHGAP11A, ARHGAP20, ARHGAP23, ARHGDIG, ARHGEF19, ARHGEF38, ARK2C, ARL4D, ARMC3, ARMCX1, ARMH1, ART4, ARX, ASB2, ASB9, ASF1B, ASPA, ASPHD1, ASPM, ASPN, ASS1, ASTN1, ASXL3, ATAD3C, ATCAY, ATG9B, ATP1A2, ATP1B1, ATP2A1, ATP2A3, ATP2B4, ATP6V0D2, ATP8A2, ATRNL1, AURKA, AURKB, AVPI1, B3GALT2, B3GAT1, B3GNT3, B3GNT6, B3GNT8, B3GNT9, B4GALNT4, BAIAP2L2, BANK1, BBOX1, BCHE, BCL2, BCO1, BDKRB2, BDNF, BEND3, BEND4, BHLHA15, BHMT2, BICD1, BICDL1, BIK, BIRC5, BLM, BMERB1, BMP5, BMP6, BMPER, BNC2, BNIPL, BRSK2, BUB1, BUB1B, C10orf95, C12orf56, C12orf60, C12orf75, C14orf132, C14orf39, C15orf61, C16orf89, C19orf18, C1QL1, C1QTNF1, C1QTNF3, C1QTNF9B, C1orf53, C21orf58, C2CD4A, C2CD4C, C2orf72, C3orf70, C4A, C7, C9orf43, CA12, CA13, CA14, CA2, CA4, CABP4, CACHD1, CACNA1D, CACNA1I, CADPS, CALD1, CALML3, CAMK1G, CAMK2N2, CAMK4, CAMKK2, CAND2, CAP2, CAPG, CAPN6, CAPNS2, CARMIL2, CARTPT, CASKIN1, CASQ2, CATSPER2, CATSPERB, CAV1, CAV2, CAVIN1, CAVIN2, CBR3, CBS, CBX2, CCBE1, CCDC110, CCDC138, CCDC141, CCDC154, CCDC17, CCDC18, CCDC3, CCDC39, CCDC40, CCDC69, CCDC78, CCDC8, CCDC80, CCDC85A, CCK, CCL18, CCL22, CCN5, CCNA2, CCNB1, CCNB2, CCND2, CCNE2, CCNJL, CD163L1, CD177, CD200, CD248, CD38, CD84, CDC20, CDC20B, CDC25A, CDC25C, CDC42EP3, CDC45, CDCA2, CDCA3, CDCA5, CDCA8, CDH22, CDH23, CDH7, CDHR1, CDHR3, CDIN1, CDK1, CDK18, CDK3, CDK5R1, CDKL1, CDKN2A, CDKN3, CDO1, CDT1, CEACAM5, CEACAM6, CECR2, CELF5, CELSR2, CELSR3, CEND1, CENPA, CENPE, CENPF, CENPK, CENPM, CENPN, CENPO, CEP55, CERK, CES1, CES3, CFAP45, CFAP65, CFAP70, CFAP90, CFAP92, CFD, CFL2, CGA, CGREF1, CHD5, CHEK1, CHI3L1, CHIT1, CHMP4C, CHN2, CHP2, CHRD, CHRDL1, CHRDL2, CHRNA5, CHST11, CHST2, CHST3, CHST9, CHTF18, CIT, CKAP2L, CKM, CLCA2, CLCA4, CLDN2, CLDN8, CLEC18A, CLEC3A, CLEC3B, CLIC3, CLIC6, CLIP3, CLIP4, CLMB, CLSTN2, CLU, CNKSR2, CNN1, CNTFR, CNTN1, COL10A1, COL11A1, COL11A2, COL12A1, COL17A1, COL21A1, COL23A1, COL28A1, COL2A1, COL4A6, COL9A1, COL9A2, COLEC12, COMP, CORO2B, COX7A1, COXFA4L3, CPA6, CPAMD8, CPB1, CPLX1, CPNE5, CPNE6, CPNE7, CPS1, CPT1B, CPXM1, CPZ, CRABP1, CRABP2, CRACR2B, CRHBP, CRIP3, CRISP1, CRTAC1, CRYAB, CRYBA2, CRYGS, CSDC2, CSF3, CSPG4, CSPG5, CSRP1, CST1, CST2, CST4, CST6, CTAGE4, CTF1, CTHRC1, CTLA4, CTNNA2, CTNND2, CTTNBP2, CTU1, CXCL10, CXCL11, CXCL13, CXCL14, CXCL17, CXCL9, CXCR2, CYP21A2, CYP24A1, CYP26B1, CYP27A1, CYP2E1, CYP2J2, CYP2W1, CYP3A5, CYP4B1, CYP4F22, CYP4F8, CYSLTR2, CYSRT1, DAAM2, DAB1, DACH2, DAZ1, DBF4, DBNDD1, DBNDD2, DCHS2, DCST2, DDIT4, DDR2, DDTL, DEFA5, DEFA6, DEFB1, DEFB132, DENND2B, DEPDC1B, DES, DGKG, DIAPH3, DIO1, DIRAS2, DISP3, DIXDC1, DKK1, DKK3, DKK4, DLGAP2, DLGAP5, DLK2, DLX1, DLX2, DMBT1, DMD, DMKN, DMPK, DNAAF9, DNAH14, DNAH5, DNAH8, DNAJB1, DNAJB4, DNAJB5, DNAJC12, DNAJC15, DNASE1, DNASE1L2, DNASE2B, DNMT3B, DOC2A, DOCK3, DOK4, DPEP1, DPT, DPY19L2, DPYS, DPYSL3, DRC11, DSC3, DSG3, DTL, DTNA, DUOX1, DUOX2, DUOXA1, DUOXA2, DUSP15, DUSP2, DUSP4, DUSP5, DYNC1I1, DYNLT2, DZIP1, E2F1, E2F2, E2F5, EBF2, ECEL1, ECRG4, ECT2L, EDAR, EDDM3A, EDIL3, EDN3, EDNRA, EDNRB, EEF1A2, EFEMP1, EFEMP2, EFHD1, EFNB1, EFS, EGF, EGLN3, EHD2, ELAVL2, ELF5, ELFN2, ELL3, ELOVL2, EME1, EME2, EMILIN3, EML6, EMP3, EMX2, EN2, ENO2, ENPP3, ENPP6, ENTPD3, ENTPD5, ENTREP2, EOMES, EPCAM, EPCIP, EPHA10, EPHA2, EPHA6, EPHB1, EPOP, ERBB4, ERCC6L, ERG, ERN2, ESCO2, ESPL1, ESPNL, ETNK2, ETV1, ETV4, EXO1, EYA1, EYA4, EZH2, F10, F12, F2RL2, F5, FABP5, FADS2, FAM107A, FAM107B, FAM111A, FAM111B, FAM117B, FAM124A, FAM162B, FAM167A, FAM24B, FAM3D, FAM53A, FANCA, FAP, FASN, FAT2, FAT3, FAT4, FBLN1, FBXO17, FCGBP, FERMT2, FEV, FEZ1, FFAR2, FGB, FGF14, FGF7, FGFBP1, FGFBP3, FGFR2, FGFRL1, FGL1, FHIT, FHL1, FHOD3, FILIP1, FLNA, FLNC, FLRT3, FMO5, FN1, FOLH1, FOLR1, FOSL1, FOXD3, FOXD4, FOXF1, FOXF2, FOXI1, FOXL2, FOXL2NB, FOXM1, FOXP2, FOXQ1, FOXS1, FRMD3, FRMD6, FSCN2, FUT2, FUT3, FXYD1, FXYD6, FZD8, G0S2, GABRB3, GABRD, GABRP, GAD1, GAL, GALNT6, GALNT7, GAS1, GAS6, GATA3, GATA5, GATM, GC, GCNA, GCNT1, GCNT3, GCNT4, GCOM1, GDF1, GDF15, GDPD1, GFRA2, GGCT, GGT6, GJA1, GJA3, GJB1, GJB2, GJB3, GJB4, GJB5, GJC1, GJD3, GLB1L3, GLDN, GLI3, GLIS1, GLIS3, GLOD5, GLYATL1, GMDS, GNAL, GNAO1, GNAZ, GNG13, GOLM1, GPC2, GPHRB, GPLD1, GPM6A, GPM6B, GPR160, GPR161, GPR35, GPR37, GPR87, GPR88, GPRASP1, GPRC5B, GPRC5D, GPRIN1, GPX2, GPX3, GRIK5, GRIN3A, GRM7, GRPR, GSC, GSDMB, GSTM1, GSTM2, GSTM3, GSTM4, GSTM5, GSTP1, GTSE1, GUCA1B, H1-4, H2AC17, H2AC25, H2AC8, H2AJ, H2BC15, H3C10, H3C14, H3C6, H4C11, H4C16, H4C5, H4C8, HAAO, HABP2, HAGHL, HAO1, HAPLN1, HAPLN2, HAS2, HAS3, HBA1, HBA2, HBB, HCN2, HECW1, HEPH, HES4, HES6, HEY2, HFE, HIF3A, HJURP, HLA-DMB, HLF, HMGCLL1, HMMR, HNF1A, HNF4G, HOXB2, HOXB3, HOXB4, HOXB6, HOXB7, HOXB8, HOXB9, HOXC4, HOXC5, HOXC6, HOXD11, HOXD13, HOXD3, HOXD8, HP, HPGD, HPN, HPX, HR, HRH2, HS3ST2, HS3ST3A1, HS3ST4, HS6ST3, HSD11B1, HSD17B13, HSF4, HSH2D, HSPA4L, HSPA6, HSPB1, HSPB2, HSPB3, HSPB6, HSPB7, HSPB8, HUNK, ID1, ID3, ID4, IER3, IER5, IFI6, IGFN1, IGSF1, IL18R1, IL1RN, IL20RB, IL4I1, IL5RA, IL6ST, INAVA, INMT, INPP5D, INSM1, INSYN1, IP6K3, IQGAP3, IQSEC3, IRAG1, IRAG2, IRAK3, IRF5, IRS4, IRX2, IRX4, ISG15, ISX, ISYNA1, ITGA1, ITGA2, ITGA5, ITGA7, ITGA8, ITGA9, ITGAX, ITGB1BP2, ITGB3, ITGB4, ITGB6, ITGB8, ITGBL1, ITIH4, ITIH5, ITPR1, ITPRIPL1, JAZF1, JPH2, JPH4, KANK2, KANK4, KCNAB1, KCNB1, KCNC2, KCNG1, KCNG3, KCNH2, KCNH8, KCNIP3, KCNJ15, KCNJ16, KCNJ3, KCNJ5, KCNJ8, KCNK15, KCNK3, KCNMA1, KCNMB1, KCNMB2, KCNN2, KCNQ1, KCNQ4, KCNQ5, KCNS1, KCNS3, KCP, KCTD14, KCTD17, KIAA0408, KIAA1210, KIAA1614, KIF11, KIF14, KIF15, KIF18B, KIF20A, KIF26B, KIF2C, KIF4A, KIF9, KIFC1, KIRREL1, KIT, KITLG, KLB, KLF5, KLHL14, KLHL17, KLHL30, KLHL35, KLK14, KLK15, KLK2, KNL1, KRT13, KRT14, KRT15, KRT16, KRT19, KRT20, KRT23, KRT4, KRT5, KRT6A, KRT7, KRTAP13-2, KSR1, KY, L1CAM, L3MBTL4, LAMB3, LARGE1, LCN12, LDB3, LEFTY1, LFNG, LGALS4, LGI1, LGI3, LGR6, LHX6, LILRB4, LIMS2, LIN7A, LIPF, LIPG, LIX1, LMO3, LMOD1, LMX1B, LONRF3, LPAR1, LPCAT2, LPL, LPP, LRCH2, LRFN1, LRFN5, LRP1B, LRP2BP, LRP4, LRRC2, LRRC26, LRRC31, LRRC46, LRRC4B, LRRC56, LRRC7, LRRIQ1, LRRK2, LRRN1, LRRN3, LSAMP, LUZP2, LY6D, LY6H, LY75, LYNX1, LYPD1, LYPD6B, LYVE1, MACC1, MACIR, MAK, MAL, MAMDC2, MAMDC4, MAML2, MAMLD1, MAMSTR, MANEAL, MAP1A, MAP1B, MAPK8IP2, MARCHF3, MARCKSL1, MARVELD1, MASP1, MATK, MATN2, MBNL3, MBOAT2, MCAM, MCC, MCCC2, MCF2, MCM10, MCOLN2, MDH1B, ME1, MECOM, MEIS1, MEIS2, MELK, MESP1, MEX3A, MFAP5, MFSD2A, MGAM, MGAT5B, MICAL2, MICALL1, MIPEP, MKI67, MLC1, MME, MMP10, MMP11, MMP12, MMP26, MMP9, MND1, MNX1, MON1B, MOV10L1, MPP2, MPPED1, MPZ, MRGPRF, MSI1, MSLN, MSRB3, MTUS2, MUC13, MUC15, MUC2, MUC4, MUC6, MUCL1, MXD3, MXRA7, MYB, MYBL2, MYH11, MYH15, MYH6, MYL9, MYLK, MYO1G, MYO6, MYOCD, MYOF, MYORG, MYRIP, MYT1, NAALADL2, NACAD, NAGS, NAV2, NBL1, NCALD, NCAM1, NCAM2, NCAPG, NCAPH, NCCRP1, NCKAP5, NCS1, NDP, NDRG2, NDRG4, NECAB1, NEFH, NEFL, NEFM, NEK2, NEK5, NELL2, NETO1, NETO2, NEURL1B, NEURL3, NEXN, NFE2L3, NGFR, NHS, NHSL1, NHSL2, NICOL1, NID1, NIPAL4, NKAIN1, NKX2-3, NKX3-2, NLGN3, NLRP12, NME1-NME2, NMUR1, NNAT, NOL4, NOP16, NOS1, NOTCH1, NOTUM, NOX1, NOX4, NPR2, NPR3, NR4A3, NRCAM, NRG1, NRG2, NRIP3, NRK, NRP2, NRXN1, NRXN3, NT5E, NTF4, NTM, NTN1, NTN5, NTRK2, NTRK3, NUDT10, NUDT8, NUF2, NUP210, NUSAP1, NYNRIN, OAS2, OASL, OGDHL, OGN, OIP5, OLFM4, OLFML2A, OLR1, ONECUT2, OR51E1, OR51E2, ORM2, OTUB2, OTX1, OXGR1, P2RX1, P2RX2, P2RX5, P2RY11, P2RY2, PABPC1L, PABPC1L2A, PABPC1L2B, PACSIN1, PAEP, PALLD, PALM3, PAPPA, PAQR5, PAQR6, PAQR7, PAQR8, PARM1, PATE1, PATE2, PATE4, PAX1, PAX2, PAX8, PBK, PCBP3, PCDH10, PCDH17, PCDH7, PCDH9, PCDHA1, PCDHA10, PCDHA11, PCDHA12, PCDHA13, PCDHA2, PCDHA4, PCDHA6, PCDHA7, PCDHB10, PCDHB11, PCDHB16, PCDHB2, PCDHB3, PCDHB8, PCDHGA1, PCDHGA3, PCDHGA5, PCDHGA7, PCDHGB1, PCDHGB2, PCLAF, PCP4, PCP4L1, PCSK2, PCSK6, PCYT1B, PDE2A, PDE5A, PDE7B, PDGFD, PDIA2, PDK4, PDLIM5, PDLIM7, PDZRN4, PEG3, PENK, PEX10, PFKFB3, PGC, PGCKA1, PGF, PGM5, PGR, PHF21B, PHGR1, PHLDA1, PHYHIP, PHYHIPL, PI16, PIGL, PIK3C2G, PIMREG, PIP, PIP5K1B, PIPOX, PITPNM3, PITX1, PKIB, PKMYT1, PLA2G2A, PLA2G2D, PLA2G4A, PLA2G4D, PLA2G7, PLAAT5, PLAC9, PLAG1, PLBD1, PLCD3, PLCL1, PLEKHA2, PLEKHG3, PLIN1, PLIN4, PLK1, PLLP, PLN, PLP1, PLP2, PLPP7, PLPPR1, PLS3, PLXNA4, PMP2, PNCK, PNMA1, PNMA2, PNMA5, PNMA8A, PNMA8B, PNMT, POC1A, PODXL2, POLN, POLQ, POPDC2, POPDC3, POTEG, POU2F3, POU5F1B, PPARGC1A, PPARGC1B, PPFIA2, PPIAL4G, PPM1E, PPP1R12B, PPP1R14A, PPP1R14B, PPP1R1A, PPP1R3C, PPP2R2B, PRAME, PRC1, PRDM16, PRDM6, PRDM8, PREX2, PRICKLE2, PRIMA1, PRKCA, PRKCB, PRKG1, PRLR, PROC, PRODH, PROM1, PRPS2, PRR16, PRR19, PRR22, PRR4, PRR7, PRRG4, PRSS12, PRSS16, PRSS27, PSD, PTCHD1, PTGDS, PTGES, PTGIS, PTGS1, PTGS2, PTP4A3, PTPRR, PTPRT, PTTG1, PYCR1, PYGL, PYGM, QPRT, QRICH2, QSOX1, QSOX2, QTGAL, RAB11FIP2, RAB17, RAB19, RAB26, RAB38, RAB39B, RAB3B, RAB40A, RAB9B, RAC3, RAD51, RAD51AP1, RAD54L, RALGAPA2, RANBP17, RAP1GAP, RAPGEFL1, RARG, RARRES2, RASL10B, RASL11B, RASL12, RASSF5, RBIS, RBM38, RBMS3, RBP1, RBP4, RBPMS, RBPMS2, RCAN2, RDH12, REC8, REEP1, REEP2, REG4, RELL2, REPS2, RERG, RET, REXO2, RFX3, RFX6, RGN, RGS10, RGS11, RGS17, RGS22, RGS7BP, RGS9, RHBDL3, RHCG, RHEX, RHOB, RHOBTB2, RHPN1, RIMKLA, RIMS3, RIPK2, RLN2, RNASE1, RND2, RND3, RNF112, RNF157, RNFT2, ROBO1, ROPN1B, ROR2, RPE65, RPL22L1, RPL36A, RPL39, RPP40, RRAS, RRM2, RSKR, RSPH1, RSPH4A, RSPO2, RSPO3, RTN4RL2, RUMY2, S100A14, S100A16, S100A2, S100A6, S100B, S1PR5, SACK1B, SALL1, SAMD12, SAMD13, SAMD14, SAMD5, SAXO2, SAXO5, SBK1, SCARA3, SCARA5, SCGB1A1, SCGB1D2, SCGB2A1, SCGB3A1, SCHIP1, SCIN, SCN2B, SCN7A, SCNN1A, SCNN1D, SCUBE1, SCUBE3, SDC1, SDK1, SDS, SEC14L5, SEC23A, SEC31B, SELE, SELENOM, SEMA3A, SEMA3B, SEMA3D, SEMA5A, SEMA6D, SEMA7A, SEMG1, SEMG2, SEPTIN3, SERHL2, SERPINA1, SERPINA11, SERPINA4, SERPINA5, SERPINB1, SERPINB11, SERPINB3, SERPINB5, SERPINF1, SERPINF2, SFRP4, SFRP5, SFTPA2, SGCA, SGCG, SGK1, SGPP2, SH2D1A, SH3PXD2B, SH3RF1, SHCBP1, SHISAL1, SI, SIGLEC1, SIK1, SIM2, SIX2, SKA1, SKA3, SLC10A5, SLC12A8, SLC13A2, SLC14A1, SLC16A12, SLC16A5, SLC16A6, SLC16A8, SLC17A4, SLC18A2, SLC19A1, SLC22A10, SLC22A17, SLC24A3, SLC24A5, SLC25A21, SLC25A27, SLC25A33, SLC25A45, SLC26A1, SLC26A3, SLC26A5, SLC26A6, SLC27A2, SLC2A4, SLC2A5, SLC2A9, SLC31A2, SLC34A2, SLC34A3, SLC35F3, SLC38A11, SLC38A5, SLC39A2, SLC3A1, SLC41A2, SLC43A1, SLC44A5, SLC45A2, SLC47A1, SLC4A11, SLC4A4, SLC4A5, SLC5A8, SLC6A11, SLC6A15, SLC6A17, SLC6A19, SLC7A11, SLC7A5, SLC8A1, SLC8A2, SLC9A5, SLCO1A2, SLCO1B3, SLCO2A1, SLCO3A1, SLIT1, SLIT3, SLITRK2, SLITRK3, SLITRK6, SLMAP, SLPI, SMOC1, SMPDL3B, SMS, SMTN, SMTNL2, SNAI2, SNAP25, SNCG, SNPH, SNTN, SNX31, SOCS3, SORBS1, SORCS2, SOSTDC1, SOX10, SOX14, SOX15, SOX5, SOX7, SOX8, SP5, SP6, SPAG5, SPARCL1, SPATA18, SPC25, SPDYA, SPDYE8, SPEG, SPINK1, SPINK2, SPOCK3, SPON1, SPON2, SPZ1, SRARP, SRCIN1, SRD5A2, SRL, SRMS, SS18L2, SSTR1, SSTR2, ST18, ST6GALNAC2, ST6GALNAC4, STAC, STAC2, STAMBPL1, STARD4, STARD8, STIL, STK26, STK33, STOX2, STRC, STX19, STXBP5L, SULT4A1, SV2B, SV2C, SVIL, SYCE1, SYCE1L, SYCP2L, SYDE1, SYNM, SYNPO2, SYP, SYT3, SYT9, TACC1, TACR2, TAGLN, TARBP1, TBC1D3B, TBC1D3C, TBC1D3G, TBC1D3H, TBL1Y, TBX1, TBX10, TBX2, TBX4, TBX5, TCEAL2, TCF7L1, TCN2, TDO2, TDRD1, TDRD6, TEDC2, TENT5A, TENT5B, TES, TESMIN, TFF3, TG, TGFB1I1, TGFB3, TGFBR3, TGM1, TGM3, TGM4, THBS2, THBS4, THSD4, TIGIT, TIMP3, TINAGL1, TK1, TLCD1, TLR2, TLR3, TMC5, TMED6, TMEFF2, TMEM100, TMEM108, TMEM132A, TMEM132C, TMEM139, TMEM145, TMEM158, TMEM184A, TMEM200B, TMEM217, TMEM26, TMEM35A, TMEM37, TMEM40, TMEM45B, TMEM52, TMEM63C, TMEM86A, TMLHE, TMPRSS4, TMSB15A, TMT1A, TMTC4, TNFRSF18, TNFSF12-TNFSF13, TNIK, TNS1, TNS4, TOP2A, TOX3, TP53INP1, TP63, TPM1, TPM2, TPRG1, TPX2, TRHDE, TRIB1, TRIM29, TRIM31, TRIM36, TRIM58, TRIM6, TRIM63, TRIP13, TRIP6, TRO, TROAP, TRPC4, TRPC6, TRPM2, TRPM4, TRPM8, TSGA10, TSHZ2, TSLP, TSPAN1, TSPAN18, TSPAN19, TTK, TTLL6, TTR, TUBA4A, TUBB2A, TUBB3, TWIST1, TYRP1, UBE2C, UBE2T, UBXN10, UFSP1, UGT1A1, UGT1A3, UGT1A9, UGT2B4, UHRF1, ULBP2, UNC13A, UNC5A, UNC5B, UNC5C, UNC80, UPK1A, UQCC3, UQCC6, VAV3, VAX2, VCL, VEPH1, VGF, VGLL1, VIT, VNN1, VSNL1, VSTM2L, VTCN1, VTN, VWA5A, VWA5B1, VWA5B2, VWCE, WDR62, WDR93, WDR97, WFDC1, WFDC2, WFIKKN1, WIF1, WNT10A, WNT2B, WNT3A, WSCD2, WWC3, XAGE1B, XKR9, XYLB, YJEFN3, YPEL1, ZBTB7C, ZDHHC11, ZEB2, ZFHX4, ZFP36L1, ZGLP1, ZGRF1, ZIC2, ZIC5, ZMYND10, ZNF154, ZNF185, ZNF219, ZNF30, ZNF385B, ZNF485, ZNF516, ZNF536, ZNF560, ZNF692, ZNF750, ZNF804A, ZNF853, ZP1, ZP3, ZWINT, ZYG11A

Column: 41467_2019_13803_MOESM6_ESM.xlsx-THCA-GeneSymbol
Caption: package and a workflow that we developed to process cancer data15,16 (Methods; Supplementary Data **3**)  Supplementary Data 3
Genes (1963): ABCA10, ABCA4, ABCA6, ABCA8, ABCA9, ABCC11, ABCC3, ABCC4, ABCG2, ABCG4, ABI3BP, ABR, ABTB2, ABTB3, ACACB, ACAN, ACAP1, ACBD7, ACER2, ACHE, ACSL5, ACSM1, ACSM5, ACTBL2, ADAM12, ADAM22, ADAM33, ADAMTS12, ADAMTS14, ADAMTS18, ADAMTS6, ADAMTS7, ADAMTS9, ADAMTSL5, ADCY8, ADGRA3, ADGRB3, ADGRE2, ADGRF4, ADGRG2, ADGRL3, ADGRV1, ADH1B, ADK, ADM, ADM2, ADORA1, ADORA2B, ADORA3, ADRA1B, ADRA2C, AFF2, AGPAT4, AGR2, AGR3, AGT, AHNAK2, AHR, AIF1L, AIM2, AJAP1, AK1, AK7, AKAP12, AKR1B10, ALB, ALDH1A1, ALDH1A2, ALDH1A3, ALDH3B1, ALK, ALKAL2, ALOX15B, ALOX5, ALPL, AMIGO2, AMOT, AMY1A, ANGPT2, ANGPTL1, ANGPTL4, ANK2, ANKRD22, ANKRD29, ANKRD37, ANKRD53, ANKS1B, ANLN, ANO5, ANPEP, ANXA1, ANXA8, ANXA8L1, AOX1, APLN, APLNR, APLP1, APOBEC3B, APOBEC3H, APOC1, APOC2, APOD, APOE, AQP5, AQP9, AR, ARC, ARHGAP19, ARHGAP23, ARHGAP24, ARHGAP36, ARHGAP6, ARHGEF38, ARL14, ARMCX3, ARSI, ARSJ, ARX, ASF1B, ASPHD1, ASPNAT, ASTN1, ASXL3, ATF3, ATP10A, ATP10B, ATP11A, ATP12A, ATP1A3, ATP2C2, ATP6V0D2, AUTS2, AVPR1A, AXIN2, B3GALT2, B3GAT1, B3GNT3, B3GNT7, B3GNT8, B4GALNT2, B4GALNT3, B4GALT6, BAIAP3, BARX1, BASP1, BBC3, BBLN, BCAN, BCAT1, BCHE, BCL11A, BCL11B, BCL2, BCL2L1, BDKRB2, BEX1, BHLHE40, BHLHE41, BICDL2, BID, BIRC7, BLK, BLNK, BMAL1, BMAL2, BMERB1, BMP1, BMP2, BMP8A, BMP8B, BMPER, BNC1, BNIPL, BRIP1, BRSK1, BRSK2, BTLA, C10orf67, C10orf95, C15orf62, C16orf54, C16orf86, C17orf107, C19orf33, C1QL1, C1QL4, C1QTNF12, C1QTNF7, C1R, C1S, C1orf115, C1orf116, C1orf216, C1orf226, C2CD4A, C2CD4B, C2orf81, C3, C3orf52, C7, CA11, CA12, CA13, CA2, CA4, CA7, CA8, CABP7, CABYR, CACNA1C, CACNA1E, CACNA1G, CACNA1H, CACNA2D1, CACNB1, CACNG4, CADM3, CADPS, CALB2, CALCA, CALCB, CALML3, CAMK1D, CAMK2N1, CAMK2N2, CAPN12, CAPN3, CAPN6, CAPN8, CARMIL2, CARNS1, CASZ1, CATSPER1, CAVIN2, CBARP, CBLC, CBLN1, CBLN4, CBR3, CBX2, CC2D2B, CCDC141, CCDC146, CCDC148, CCDC78, CCDC85A, CCDC9B, CCL13, CCL17, CCL18, CCL19, CCL2, CCL20, CCL21, CCL22, CCN1, CCN2, CCN4, CCNA1, CCND1, CCND2, CCNE2, CCNI2, CCNP, CCR10, CCR7, CD109, CD164L2, CD177, CD19, CD1A, CD1E, CD207, CD247, CD28, CD300LF, CD300LG, CD37, CD3D, CD3E, CD3G, CD40LG, CD44, CD48, CD5, CD55, CD58, CD6, CD69, CD7, CD70, CD72, CD79A, CD79B, CD8A, CDA, CDC42EP1, CDC42EP2, CDC42EP3, CDC42EP5, CDC45, CDC6, CDH11, CDH13, CDH16, CDH2, CDH22, CDH24, CDH3, CDH4, CDH6, CDHR3, CDKL1, CDKN2A, CDKN2B, CDON, CDSN, CDT1, CDX2, CEACAM6, CECR2, CELF4, CEMIP, CENPK, CFAP126, CFAP221, CFAP45, CFAP90, CFAP96, CFB, CFD, CFI, CHAC1, CHAF1B, CHGA, CHGB, CHI3L1, CHIT1, CHL1, CHODL, CHPT1, CHRDL1, CHRM3, CHRNA4, CHST11, CHST2, CHST6, CIMAP1C, CITED1, CITED2, CKLF, CKS2, CLCA2, CLCNKA, CLCNKB, CLDN1, CLDN10, CLDN11, CLDN16, CLDN2, CLDN9, CLEC5A, CLGN, CLIP3, CLMN, CLSPN, CLSTN2, CLU, CLUL1, CMTM3, CNFN, CNIH3, CNTN1, CNTN3, CNTN5, CNTNAP3, COL10A1, COL11A1, COL13A1, COL19A1, COL1A1, COL1A2, COL21A1, COL23A1, COL27A1, COL3A1, COL4A1, COL4A6, COL5A1, COL5A2, COL5A3, COL7A1, COL8A1, COL8A2, COLEC10, COLEC12, COMP, CORIN, CORO1A, CORO2A, CORO2B, COX4I2, COXFA4L2, COXFA4L3, CPA3, CPAP, CPM, CPNE4, CPT1C, CPXM1, CPXM2, CR1, CR2, CRABP1, CRABP2, CRACD, CRACR2A, CRACR2B, CREB5, CRELD2, CRHR1, CRLF1, CRTAM, CRYAB, CRYBG2, CSAG1, CSDC2, CSF2, CSF3, CSGALNACT1, CSMD1, CSMD2, CSPG4, CSPG5, CSRNP1, CST1, CST2, CST4, CST5, CST6, CTH, CTHRC1, CTLA4, CTSC, CTSH, CTXN1, CUX2, CWH43, CX3CL1, CXCL1, CXCL12, CXCL13, CXCL14, CXCL17, CXCL5, CXCL8, CXCR5, CYP17A1, CYP1B1, CYP24A1, CYP2S1, CYP2W1, CYP4B1, CYP4F11, CYP7B1, CYSLTR2, CYSRT1, CYTH3, CYTIP, DACH2, DACT1, DACT2, DAPK2, DAPL1, DCBLD2, DCHS2, DCLK3, DCN, DCST2, DDB2, DDX25, DEFB1, DEPDC1B, DES, DGKI, DHDH, DHRS2, DHRS3, DIAPH3, DIO1, DIO2, DIRAS1, DIRAS2, DIRAS3, DKK1, DLEC1, DLG2, DLG4, DLGAP1, DLGAP2, DLL4, DLX5, DMBT1, DMBX1, DMD, DMRT1, DNAAF8, DNAH6, DNAH7, DNAJB1, DNAJB4, DNALI1, DNASE1L2, DNM3, DOCK9, DOK6, DOK7, DPP10, DPP4, DPP6, DPRX, DPT, DPY19L1, DPY19L2, DPYSL3, DPYSL4, DRAM1, DSC2, DSC3, DTL, DTX4, DUSP1, DUSP14, DUSP4, DUSP5, DUSP6, DYNLT4, DYSF, E2F1, E2F7, EBI3, ECE1, ECEL1, ECM1, ECT2L, EDA2R, EDARADD, EDIL3, EDN3, EDNRA, EEF1A2, EFEMP1, EFHB, EFNA3, EFNB3, EGFL6, EGLN3, EGR1, EGR2, EGR3, EHF, ELAPOR1, ELF3, ELFN1, ELFN2, ELMO1, ELOVL2, ELOVL4, ELOVL6, EMILIN2, EMILIN3, EML6, EMP2, ENC1, ENDOD1, ENPEP, ENPP3, ENTPD1, ENTPD2, ENTPD8, ENTREP2, EPHA10, EPHA3, EPHA4, EPHA5, EPHB1, EPHB3, EPHX3, EPHX4, EPOP, EPPK1, EPS8, EPYC, ERBB3, EREG, ERICH3, ERICH5, ERP27, ESM1, ESPN, ESR1, ESRRG, ETHE1, ETNK2, ETV1, ETV4, ETV5, EVPL, EXTL1, EYA2, F10, F12, F2R, F2RL2, F5, FAAH, FABP3, FABP4, FAHD2A, FAM111B, FAM124A, FAM163A, FAM167A, FAM171A2, FAM171B, FAM178B, FAM180B, FAM181B, FAM20A, FAM24B, FAM3B, FAM3D, FAM43A, FAP, FAS, FAT2, FAT4, FBLL1, FBLN1, FBLN2, FBLN5, FBLN7, FBN2, FBN3, FBXO15, FBXO17, FBXO2, FBXO27, FBXO32, FBXO41, FCAMR, FCER1A, FCER2, FCGBP, FCGR2A, FCMR, FCN1, FCN3, FCRL2, FCRL3, FCRLA, FER1L6, FERMT1, FGF1, FGF2, FGFBP1, FGFR2, FGFR3, FGL2, FHDC1, FHL1, FHL2, FHOD1, FIBCD1, FIBIN, FJX1, FKBP5, FLNC, FLRT1, FLRT2, FLRT3, FMN2, FMO1, FMO2, FMO5, FMOD, FN1, FNDC4, FOLH1, FOLR1, FOS, FOSB, FOXA2, FOXD2, FOXI2, FOXJ1, FOXP2, FOXQ1, FRAS1, FRMD3, FRMD5, FRMPD2, FSTL3, FSTL4, FUT1, FUT2, FUT3, FUT9, FXYD1, FXYD3, FXYD5, FYN, FZD8, G0S2, GABBR2, GABRB2, GABRD, GABRG3, GADD45B, GADD45G, GALE, GALNT5, GALNT7, GALNT9, GAP43, GARNL3, GAS1, GAS2L2, GATA5, GATM, GBP1, GBP3, GCGR, GCNT4, GCOM1, GDF1, GDF10, GDF15, GDF6, GFAP, GFRA1, GGCT, GGT6, GHR, GINS2, GIPC3, GJA3, GJA4, GJA5, GJB3, GJB4, GJB6, GJC1, GLDC, GLDN, GLI3, GLOD5, GLP1R, GLRB, GLS2, GLT1D1, GLT8D2, GLUL, GNA14, GNAL, GNLY, GOLGA7B, GOLT1A, GP1BA, GPC3, GPD1, GPM6A, GPR132, GPR137C, GPR161, GPR162, GPR18, GPR183, GPR37, GPR4, GPR83, GPR84, GPR85, GPR87, GPRC5B, GPRIN1, GPT, GPX2, GPX3, GRAMD2A, GRAP2, GRB7, GREB1, GRHL1, GRHL3, GRIA3, GRIK3, GRIK4, GRIN2C, GRM4, GSDMA, GSDMB, GSTM5, GUCY1B1, GZMK, GZMM, H2AC25, HACD1, HAGHL, HAND2, HAP1, HAPLN1, HBA1, HBA2, HBB, HCN2, HCN4, HDAC4, HDAC9, HELLS, HES2, HES4, HES6, HEY1, HEY2, HFM1, HGD, HIF3A, HIGD1B, HIP1, HK3, HKDC1, HLA-DQB2, HLA-G, HLF, HMGA2, HOXB6, HOXD1, HP, HPCAL4, HPGDS, HPN, HPSE, HRH1, HRK, HROB, HS3ST2, HS6ST2, HS6ST3, HSD11B2, HSPA1A, HSPA1B, HSPA6, HSPB6, HSPB8, HTRA3, HYOU1, ICAM1, ICAM4, ICAM5, ICOS, ID3, ID4, IER2, IER5L, IFIT2, IFNE, IFT70A, IFTAP, IGF2, IGF2BP2, IGF2BP3, IGFBP2, IGFBP3, IGFBP6, IGFBPL1, IGFL2, IGSF1, IGSF10, IGSF21, IGSF3, IGSF6, IGSF9, IGSF9B, IKZF1, IKZF2, IL16, IL17RD, IL18R1, IL1RAP, IL1RN, IL20RA, IL23A, IL33, IL6, IL7R, IMPA2, INAVA, INF2, INHBB, INMT, INSR, IP6K3, IPCEF1, IQCN, IQGAP2, IQGAP3, IQSEC3, IRAG2, IRAK2, IRF5, IRF8, IRS1, IRS4, IRX2, IRX6, ISM1, ISYNA1, ITGA11, ITGA2, ITGA2B, ITGA3, ITGB4, ITGB6, ITK, ITPKA, ITPR1, IVL, IYD, JAG2, JPH1, JPH3, JUN, JUND, KANK4, KATNAL2, KCNA1, KCNH1, KCNIP3, KCNIP4, KCNJ13, KCNJ2, KCNK1, KCNK15, KCNK2, KCNN4, KCNQ1, KCNQ3, KCNS3, KCNV1, KCP, KCTD16, KDELR3, KHDRBS2, KIAA0408, KIAA1614, KIF12, KIF19, KIF20A, KIF21B, KIF6, KIT, KL, KLC3, KLF15, KLF4, KLF6, KLHDC7B, KLHDC8A, KLHL30, KLHL4, KLHL6, KLK10, KLK11, KLK12, KLK13, KLK2, KLK5, KLK6, KLK7, KLRK1, KRT13, KRT14, KRT15, KRT16, KRT17, KRT19, KRT222, KRT27, KRT5, KRT6A, KRT6B, KRT78, KRT80, KY, L3MBTL4, LAD1, LAMA2, LAMA3, LAMB3, LAMC2, LAMP3, LAYN, LCK, LCN2, LCN6, LDHD, LDLRAD3, LEMD1, LGALS1, LGALS2, LGALS3, LGI3, LHX2, LIFR, LIMD2, LIMS3, LINGO1, LINGO2, LIPH, LMO3, LMOD1, LONRF2, LONRF3, LOX, LOXL2, LPAR1, LPAR5, LPL, LRATD1, LRATD2, LRG1, LRIG1, LRP1B, LRP2, LRP4, LRRC2, LRRC4, LRRC4C, LRRC7, LRRIQ1, LRRK2, LRRN4CL, LSP1, LTB, LTBP1, LTF, LTK, LY6E, LY6G6C, LY9, LYPD1, LYVE1, LZTS1, MACC1, MACF1, MACROD2, MAFB, MAFF, MAG, MAGEL2, MALL, MAMDC2, MAMLD1, MAN1A1, MANEAL, MAP1LC3A, MAP1LC3C, MAP2, MAP3K6, MAP7D2, MAPK4, MAPK8IP2, MARCO, MASP1, MATN1, MATN2, MATN3, MBOAT2, MCAM, MCEMP1, MCF2L2, MCM10, MCOLN3, MCTP2, MCUB, MDFI, MDK, ME3, MECOM, MEF2B, MEGF11, MEGF9, MELTF, MEOX2, MET, MEX3A, MFAP2, MFAP4, MFGE8, MGAT3, MICAL2, MIOX, MKX, MLF1, MLLT1, MLLT11, MLXIPL, MMP1, MMP11, MMP12, MMP13, MMP16, MMP7, MMRN1, MOCOS, MPL, MPPED2, MPZL2, MRC2, MREG, MRGPRE, MRGPRF, MRO, MS4A1, MS4A14, MSI1, MSLN, MSMP, MST1R, MT1A, MT1F, MT1M, MT3, MTHFD1L, MTMR11, MTMR7, MTUS1, MUC1, MUC20, MUC21, MUC4, MVP, MXRA8, MYADM, MYBL2, MYBPH, MYCN, MYEF2, MYH10, MYH11, MYO1G, MYO3A, MYO3B, MYOC, MYOM3, N4BP2, NAB2, NALF1, NANOS3, NAPSA, NCAM1, NCF1, NCS1, NDP, NECAB1, NECTIN1, NECTIN4, NEFL, NEGR1, NELL2, NETO1, NEXN, NFATC1, NFATC2, NFE2L3, NGEF, NGFR, NHLRC4, NHSL2, NIBAN1, NICOL1, NID1, NIPAL4, NKAIN4, NKD2, NMB, NMNAT3, NMU, NOD1, NOL4, NOS1AP, NOS2, NOTUM, NOVA1, NOX4, NOX5, NPAS1, NPC2, NPDC1, NPFFR2, NPTX2, NPTXR, NPW, NPY, NR1D1, NR4A1, NR4A3, NRCAM, NRIP1, NRK, NRN1L, NRP2, NRXN3, NT5E, NTM, NTN1, NTNG2, NTRK1, NTRK3, NUAK2, NUDT11, NWD1, NXN, NXPH4, OAZ3, OCA2, ODAD2, ODAM, OGDHL, OGN, OIT3, OLAH, OLR1, OMD, OPCML, OR2W3, OR51E1, OSBPL10, OSCAR, OSR1, OTOS, OXTR, P2RX5, P2RY10, P2RY6, P4HA2, PAK3, PALM, PALM2AKAP2, PALM3, PAPPA, PAPSS2, PAQR4, PAQR6, PARP4, PASK, PAX2, PAX9, PBX3, PBX4, PC, PCDH12, PCDH17, PCDH20, PCDHA1, PCDHA3, PCDHA4, PCDHA6, PCDHA7, PCDHAC1, PCDHAC2, PCDHB2, PCDHGA11, PCDHGC5, PCLAF, PCLO, PCNX2, PCOLCE2, PCP4L1, PCSK1N, PCSK2, PCSK6, PDCD1, PDE11A, PDE1C, PDE4C, PDE5A, PDE9A, PDGFA, PDGFRA, PDLIM3, PDLIM4, PDLIM7, PDX1, PDZD7, PDZK1IP1, PDZRN4, PEG3, PELI1, PENK, PERM1, PERP, PGA3, PGF, PGM5, PGR, PHACTR3, PHEX, PHLDA2, PHLDA3, PHLDB2, PHYHIP, PI16, PID1, PIK3R6, PIP5KL1, PIWIL1, PKD1L1, PKHD1L1, PKIB, PKNOX2, PKP1, PKP2, PLA2G12B, PLA2G2D, PLA2G4F, PLA2G5, PLA2G7, PLA2R1, PLAC9, PLAG1, PLAU, PLAUR, PLCD3, PLCH1, PLEKHA4, PLEKHG1, PLEKHG4, PLEKHG4B, PLEKHH1, PLEKHN1, PLK2, PLP1, PLP2, PLPP2, PLPP4, PLSCR4, PLXDC1, PLXNA4, PLXNC1, PLXND1, PMAIP1, PMEPA1, PNMT, PNP, PNPLA5, PODN, PODNL1, POLE2, PON2, POPDC3, POSTN, POU2AF1, POU2F2, POU2F3, PPARGC1A, PPBP, PPFIA4, PPM1L, PPM1N, PPP1R15A, PPP1R16B, PPP1R1B, PPP1R1C, PPP1R3G, PPP2R2C, PRAG1, PRDM1, PRDM16, PRELID3A, PREX2, PRICKLE1, PRIMA1, PRKCQ, PRKG1, PRKX, PRLR, PRMT8, PRND, PROC, PROM1, PROS1, PROX1, PRPH, PRR15, PRR7, PRRT4, PRSS1, PRSS12, PRSS22, PRSS23, PRSS3, PRTG, PSD, PSD2, PSD3, PSG1, PSG8, PSORS1C1, PTCH2, PTGER3, PTP4A3, PTPRC, PTPRCAP, PTPRE, PTPRO, PTPRQ, PTPRR, PTPRT, PTPRU, PTX3, PVALB, PWWP3B, PXDN, PYHIN1, QPCT, QRFPR, QSOX1, RAB15, RAB27A, RAB27B, RAB37, RAB38, RAD23B, RADIL, RADX, RAET1E, RAET1G, RAG1, RAMP1, RANBP3L, RAP1GAP, RAPGEF5, RAPGEFL1, RASAL2, RASD2, RASGEF1B, RASGRF1, RASGRP2, RASSF6, RASSF9, RBM24, RBP4, RCAN1, RCOR2, RDH12, RDH5, REEP2, RELN, REN, RENBP, RERGL, RET, RGS11, RGS13, RGS16, RGS2, RGS4, RGS5, RGS9, RHBDL1, RHBDL2, RHOBTB3, RHOH, RHOV, RIMBP2, RIMS2, RIMS4, RIN1, RINL, RLN2, RNF144A, RNF150, RNF183, RNF24, RNF39, RNFT2, ROBO3, ROR1, ROR2, RPS6KA5, RPS6KA6, RRAD, RSKR, RSPH4A, RSPO1, RSPO3, RSPO4, RTL4, RTN1, RTN2, RTN4R, RUNDC3B, RUNX1, RUNX1T1, RUNX2, RUNX3, RXRG, RYR1, RYR2, S100A1, S100A10, S100A11, S100A16, S100A2, S100A4, S100A5, S100A6, S100A9, S100B, SAA1, SAA2, SACK1A, SALL4, SAMD11, SAMD14, SAMD4A, SAMD5, SATB2, SBF1, SBSN, SCARA5, SCD, SCEL, SCG2, SCG5, SCGB3A1, SCIN, SCML2, SCML4, SCN1B, SCN3A, SCNN1B, SCUBE3, SDC2, SDC3, SDC4, SDK1, SDK2, SDR16C5, SEC14L2, SEL1L3, SELE, SELENBP1, SELENOV, SELL, SEMA3D, SEMA3E, SEMA3F, SEMA6B, SEPTIN1, SEPTIN3, SERHL2, SERINC2, SERPINA1, SERPINA5, SERPINB11, SERPINB5, SERPIND1, SESN3, SEZ6L2, SFN, SFRP1, SFTA2, SFTPA1, SFTPA2, SFTPB, SGCD, SGK2, SGPP2, SH2D1A, SH2D4A, SH2D6, SH3RF1, SH3TC2, SHANK2, SHC3, SHC4, SHISA6, SHISA9, SHROOM4, SIGLEC15, SIGLEC6, SIGLEC7, SIPA1L2, SIRPG, SIT1, SLAMF1, SLAMF6, SLC10A4, SLC12A2, SLC14A2, SLC16A2, SLC17A7, SLC18A3, SLC1A5, SLC22A4, SLC24A3, SLC24A5, SLC25A15, SLC25A25, SLC25A33, SLC25A42, SLC26A4, SLC26A7, SLC26A8, SLC26A9, SLC27A2, SLC27A6, SLC29A4, SLC2A13, SLC30A2, SLC30A3, SLC34A2, SLC34A3, SLC35F1, SLC35F2, SLC35F3, SLC38A11, SLC39A10, SLC39A14, SLC43A3, SLC44A5, SLC47A1, SLC47A2, SLC4A4, SLC5A2, SLC5A5, SLC5A8, SLC60A1, SLC66A2, SLC6A1, SLC6A14, SLC6A20, SLC7A2, SLC7A4, SLC9A5, SLCO1C1, SLCO4A1, SLCO4C1, SLIT1, SLITRK4, SLITRK5, SLITRK6, SLPI, SMAD9, SMAGP, SMIM24, SMOC2, SMR3B, SNAI1, SNAP25, SNCG, SNED1, SNX22, SNX25, SOD3, SORBS2, SORD, SOSTDC1, SOX11, SOX15, SOX4, SOX5, SOX8, SP140, SPAG5, SPATA13, SPATA18, SPATA9, SPHK1, SPIB, SPINK2, SPINT1, SPIRE2, SPMIP8, SPOCD1, SPOCK1, SPOCK2, SPOCK3, SPON1, SPP1, SPRY1, SPRY4, SPSB1, SPTBN2, SPX, SRCIN1, SREBF1, SRF, SRL, SRPX, SRPX2, SRRM3, SSBP2, SSTR3, SSX1, ST3GAL5, ST6GALNAC5, ST8SIA2, ST8SIA4, STAC, STAG3, STAP1, STARD13, STEAP4, STING1, STK32A, STK32B, STMN2, STOX2, STRA6, STRADB, STX11, STX1B, STXBP5L, SUCNR1, SULT1C4, SULT2B1, SUSD1, SUSD4, SV2A, SVEP1, SVOPL, SYCE1L, SYN1, SYNC, SYNE1, SYP, SYT1, SYT12, SYT2, SYT9, SYTL1, SYTL2, SYTL3, SYTL5, TACSTD2, TAFA2, TAFA5, TAGAP, TAGLN3, TANC2, TAS1R3, TBC1D2, TBC1D4, TBX1, TBX22, TCEAL2, TCEAL5, TCERG1L, TCF7L1, TCIM, TCL1A, TCN1, TDO2, TDRD9, TEAD4, TECTA, TEDC2, TENT5B, TESC, TFCP2L1, TFF3, TFPI, TFPI2, TGFA, TGFB1, TGFB2, TGFBI, TGFBR1, TGFBR3, TGM1, TGM2, THBS2, THBS4, THEMIS, THRSP, TIAM1, TIGIT, TIMD4, TIMP1, TIMP4, TIPE3, TK1, TLCD1, TLE1, TLE4, TLR10, TLR2, TM4SF1, TM4SF4, TMC6, TMC7, TMCC3, TMEM100, TMEM108, TMEM117, TMEM119, TMEM130, TMEM132A, TMEM132D, TMEM132E, TMEM139, TMEM154, TMEM163, TMEM171, TMEM184A, TMEM200A, TMEM215, TMEM217, TMEM220, TMEM232, TMEM41A, TMEM59L, TMEM71, TMEM79, TMEM92, TMEM98, TMOD1, TMPRSS3, TMPRSS4, TMPRSS6, TMSB10, TMT1B, TNC, TNFAIP6, TNFRSF10B, TNFRSF10C, TNFRSF11B, TNFRSF12A, TNFRSF21, TNFSF11, TNFSF12-TNFSF13, TNFSF15, TNFSF4, TNFSF9, TNIK, TNNC2, TNNI1, TNS1, TNS3, TNXB, TOB1, TOP6BL, TOX, TP53INP2, TP63, TPD52L1, TPO, TPPP, TPRG1, TPSAB1, TPSB2, TRAF3IP3, TRAT1, TREM1, TREM2, TRIB3, TRIM29, TRIM36, TRIM46, TRIM47, TRIM54, TRIM58, TRIM63, TRPC4, TRPC5, TRPM3, TRPM5, TSC22D1, TSC22D3, TSPAN11, TSPAN2, TSPAN5, TSPAN8, TSPOAP1, TTC39A, TTC39B, TUB, TUBA8, TUBB3, TUSC3, TYMS, TYRO3, UBASH3A, UBD, UBE2QL1, UCN, UGT3A2, UGT8, UHRF1, ULBP1, ULBP2, UNC13C, UNC5B, UNC5CL, UNC80, UPK3A, UPP1, USH1C, USP49, USP54, UTS2R, VASN, VCAN, VGF, VGLL1, VIT, VNN2, VPREB3, VSIG1, VSNL1, VSTM2L, VTCN1, VWA1, VWA5B2, WASF1, WASF3, WDR72, WFS1, WIF1, WNK2, WNT10A, WNT11, WNT3, WNT5A, WSCD2, WTIP, WWOX, XDH, XKRX, XPR1, YPEL4, ZAP70, ZBTB16, ZCCHC12, ZDHHC11, ZFP36, ZFP36L2, ZFPM2, ZFR2, ZMAT3, ZMAT4, ZNF367, ZNF469, ZNF536, ZNF560, ZNF804B, ZNF831, ZNF860, ZNF883
